Paper: PMC9950982
Source: Rummagene, which extracts columns of genes from supplementary tables. Genes are given as human symbols even where the study used another organism, and not in the table's order.

Column: ppa-17-457.nxml--Factor
Caption: the average loading was 0.666. The PCA 7-factor solution was retained for further analysis (**Table 3**)  SPUR-27 Item Content, Factor Loadings, and Descriptive StatisticsF1F2F3F4F5F6F7
Genes (5): F5, F7, F3, F2, ATP5PF
